Paper: PMC8542788
Source: Rummagene, which extracts columns of genes from supplementary tables. Genes are given as human symbols even where the study used another organism, and not in the table's order.

Column: fphar-12-672065.nxml--Probe
Caption: steroid hormones that were found to be enriched by the GSEA are shown in **Table 3**  Twenty-one genes related to the response to steroid hormones determined by GSEANQ O 1ALDH3A1AKR1C3NR2F1ABHD2NR0B1SPP1BMP4CCL2DEFB1FN1CA2NR4A3IL1BNR2F6FOSBFOSEGFRGHRC3NTS
Genes (20): NTS, CA2, IL1B, ABHD2, C3, NR2F6, FOS, SPP1, EGFR, NR0B1, NR2F1, GHR, AKR1C3, DEFB1, FN1, CCL2, ALDH3A1, FOSB, NR4A3, BMP4
